Source: Rummagene, which extracts columns of genes from supplementary tables. Genes are given as human symbols even where the study used another organism, and not in the table's order.

Genes (188): ABHD16B, ADO, ADRA2C, ADRB2, AMIGO3, ARL4C, ATXN7L3B, B3GALT1, B3GALT6, BORCS6, C17orf100, C19orf73, C3orf80, C6orf120, CCDC71L, CCDC8, CCDC85B, CCDC89, CEBPA, CEBPB, CEBPD, CENPB, CFAP184, CHML, CHMP1B, CHST14, CSTF2T, CXCR4, DDI2, DDX28, DNAJC30, DOLK, EID1, EID2, EID2B, EPOP, EXOC8, EXOSC6, FAHD1, FAM43A, FEM1A, FIBIN, FJX1, FOXC1, FOXD1, FOXD3, FOXE1, FOXG1, FRAT1, FRAT2, FUT4, FZD1, FZD10, FZD2, FZD7, FZD9, GALNT4, GAS1, GJD3, GPR135, GPR27, H1-0, H1-10, H2AX, H3C4, HASPIN, HEXIM1, HNRNPA0, HNRNPA1L2, HPS6, IER5, IER5L, IFT70A, INSM1, IRF2BP1, IRF2BPL, IRS4, ITPRIPL1, ITPRIPL2, JUN, JUNB, JUND, KBTBD6, KBTBD7, KCNJ11, KCTD11, KCTD12, KLF14, KLHL9, KLLN, KRTAP19-1, KTI12, LCMT2, LCOR, LDOC1, LENG9, MAFB, MAGEE1, MAGEF1, MAGEH1, MARS2, MC1R, MGAT2, MOCS3, NANOS1, NAP1L2, NAP1L3, NOG, NRARP, NSMCE3, OTUD1, P2RY1, PABIR1, PCBP1, PGBD4, PIGC, PIGM, PLPP6, PNMA1, POU3F2, POU3F3, PPP1R3D, PPP1R3G, PRMT6, PURA, PURB, PURG, RANBP6, RAP2B, RBM15, RBM15B, RGS9BP, RHOB, RNF113A, RNF26, RPP25, RPRM, RPRML, RRAGA, RRS1, RTL5, RTL8A, RTL8B, RTL8C, SDHAF1, SEPHS2, SF3B5, SFT2D3, SLC10A5, SNTB2, SOWAHA, SOWAHC, SOX12, SOX2, SOX21, SOX4, SPIN4, SRSF8, TAF7, TBCC, THAP11, TIGD1, TIGD5, TLNRD1, TMEM158, TMEM185B, TMEM203, TMEM81, TSPYL1, TSPYL4, TSSK2, TUSC1, TYW2, UBQLN2, UFSP1, UQCRHL, UTP3, WDR5B, YY2, ZBED6, ZBTB34, ZBTB42, ZCCHC3, ZNF623, ZNF830, ZNHIT2, ZXDA, ZXDB
Column: 41598_2018_32310_MOESM2_ESM.xlsx-Sheet1-Intron_less_and_m6A
Caption: they were associated with the chromatin and nucleoplasmic fractions, similar to TREX subunits (Fig. **S1**)  supplementary table 1

Paper: PMC6138711
